Paper: PMC12753064
Gene lists read by software from the paper's tables and supplementary files (Rummagene). Names were converted to human gene symbols, whatever the organism studied; row order is not kept.

Column: pone.0339963.s001.txt--Gene_symbol
Genes (519): NAALADL1, CDHR1, SEPTIN8, P2RX5, SLC7A10, CTSG, KLRB1, S1PR5, MAST1, CA8, MAP9, ZBTB32, REN, KCNA3, DPP4, SLC12A1, KLRC4, FASLG, CDA, KIRREL1, KIR3DL2, CXCL10, MARCHF3, RALGPS2, SOCS1, MAP4K1, SPIB, CRISP3, CCR7, SERGEF, CXCL9, LAMP3, CD72, INKA2, RPL10L, CCL14, TCL1A, DSC1, CCL22, AIM2, ARRB1, CTLA4, IL3, CYP27A1, FFAR2, CD1A, IL5RA, HCK, SLC15A3, GSTT1, PIK3IP1, FBXL8, ACHE, CD70, PTPRCAP, SP140, AIF1, KLRC3, VILL, RASGRP2, TNIP3, CCR10, BRAF, TOP6BL, CEMP1, IL7R, NOX3, PGGHG, REPS2, NPL, EPB41, WNT7A, NCOR2, IRAG2, IDO1, DENND5B, STXBP6, SIT1, CLEC4A, SPAG4, CD33, CXCR1, FCRL2, PBXIP1, CCDC102B, RGS1, STAP1, CD7, BPI, PMCH, LST1, ALOX15, FAM174B, PRR5L, ADGRG3, MEP1A, CHI3L2, GRAP2, VNN2, CD5, KLRD1, TNFRSF13B, MS4A3, NIPSNAP3B, ADAMTS3, CCL4, ELANE, FCER1A, CLIC2, ETS1, CD300A, CCL7, HESX1, HHEX, GZMA, CD160, TNFRSF11A, DUSP2, EAF2, TLR2, IL4, HTR2B, IFNG, CD209, CD6, ZNF286A, CSF2, MICAL3, ALOX5, CREB5, LTA, PASK, S100A12, BRSK2, MGAM, CXCR5, MS4A6A, CCND2, NOD2, PTPRG, SIGLEC1, LTC4S, MANEA, LILRB2, FLVCR2, DEPDC5, SELL, RYR1, ZBTB10, P2RX1, STEAP4, TEC, TREM2, SEC31B, BMP2K, DGKA, IL1B, CPA3, IL26, IL9, APOBEC3A, MARCO, IFI44L, SLC2A6, BCL11B, GPC4, CD86, MXD1, PLA1A, DHX58, MYB, TPSAB1, RNASE6, APOL6, MS4A2, CD244, GPR19, NTRK1, IL7, PDCD1LG2, BANK1, PDK1, HPGDS, RAB27B, PCDHA5, FAM124B, CD8A, SIK1, FES, PPFIBP1, HAL, NKG7, MAN1A1, MSC, CXCL13, CD80, CD40LG, HDC, IL5, FOSB, ITK, C1orf54, RRP9, QPCT, CCR2, FCMR, TBX21, ZNF324, GZMM, EGR2, SLAMF8, CD19, IGSF6, ABCB4, HLA-DOB, ICA1, PLCH2, TNFRSF10C, PVRIG, APOL3, CLC, GZMH, MAK, HPSE, ARHGAP22, RCAN3, PTGER2, CD1D, TSHR, ADGRE1, IL18RAP, DCSTAMP, NFE2, SPOCK2, NPAS1, TTC38, MACF1, ANKRD55, C5AR1, LAT, CD180, CXCR6, KIR2DL1, COL8A2, UBASH3A, ST8SIA1, P2RY13, CXCL5, FCGR3B, DACH1, ST6GALNAC4, MMP12, TEP1, PAQR5, HNMT, NCR3, NPIPB15, IL2RA, GNG7, LAIR2, GAL3ST4, FRK, GYPE, ADGRE2, CTSW, IL21, KIR2DS4, SSX1, CD4, PPBP, CD40, CSF1, LY86, BARX2, CLEC2D, PSG2, KLRG1, IL12B, ZNF165, CLEC7A, C5AR2, GIPR, IL17A, CDK6, PKD2L2, CCL13, MAGEA11, ZNF442, TREM1, CD1B, TNFAIP6, ETV3, ADRB2, GPR25, PRG2, OSM, RGS13, UGT1A8, LILRA2, CD247, TRAT1, GFI1, TRPM4, FCN1, ACAP1, C3AR1, CCL20, CRYBB1, CD37, CXCR2, ANGPT4, CD69, ABCB9, IL33R, WNT5B, CD1C, CSF3R, FZD3, KCNG2, HSPA6, PDE6C, ADGRE3, NMBR, SMPDL3B, TCF7, TNFSF14, CEACAM8, EFNA5, RASSF4, COLQ, BIRC3, RIPOR2, PTGDR, P2RY14, NCF2, CCL19, LEF1, FZD2, ZFP36L2, VPREB3, UPK3A, PLA2G7, KLRK1, BTNL8, MS4A1, CYP27B1, BFSP1, CCL17, TMEM156, CCL23, IL4R, GZMK, CD28, CD3G, LILRA3, BCL7A, LAG3, CST7, ICOS, CDC25A, ORC1, GZMB, FRMD8, TRAF4, TXK, CMKLR2, BACH2, CCR6, FPR3, EBI3, CRTAM, SLAMF1, PLEKHG3, NLRP3, GNLY, FRMD4A, CD22, PADI4, EPN2, CCL18, RASA3, IL2RB, VNN1, NME8, IFNA10, ACP5, MMP9, ADAMDEC1, GALR1, MNDA, CCL8, RRP12, GGT5, UGT2B17, BCL2A1, ASGR1, PNOC, PDCD1, APOBEC3G, SH2D1A, CEACAM3, ZAP70, CHST7, SKAP1, EPHA1, IL18R1, RENBP, FLT3LG, TREML2, DAPK2, IRF8, HOXA1, LCK, CCR3, TRPM6, GPR183, IL12RB2, CD2, AMPD1, ZBP1, PAX7, DPEP2, CDH12, BHLHE41, PRF1, BST1, CLEC10A, TGM5, SEPTIN5, FPR2, FCER2, CD79B, PGLYRP1, SIRPG, BLK, HLA-DQA1, RUBCNL, CD96, CHI3L1, TRIB2, MROH7, TLR8, IL1A, KLRF1, CD27, P2RY10, FPR1, SLCO5A1, CCL1, DEFA4, LIME1, CAMP, TLR7, CXCL3, LILRA4, H2AC8, MMP25, TYR, KIR2DL4, SKA1, CCR5, TNFRSF4, RNASE2, CD38, NTN3, CHST15, MBL2, HK3, CFP, SMPD3, SLC12A8, TNFRSF17, CCL5, SCN9A, TMEM255A, SAMSN1, LTB, CD3E, CMA1, NR4A3, HRH1, LHCGR, ZNF135, RADX, CD3D, GPR18, ASGR2, CD1E, CR2, HIC1, RSAD2, FOXP3, ZNF222, CD68, PLEKHF1, MEFV, CD79A, PTGIR, GPR171, ADAM28, DHRS11, ST3GAL6, KYNU, FCGR2B, P2RY2, MZB1, CASP5, CXCL11, LY9, RASGRP3, MAP4K2, ATP8B4, MAP3K13, BEND5, GPR65, GASK1B, AZU1, AQP9, CD8B
